Paper: PMC11441705
Source: Rummagene, which extracts columns of genes from supplementary tables. Genes are given as human symbols even where the study used another organism, and not in the table's order.

Column: pbio.3002759.s028.xlsx-Sup_S6_E_Data-Unnamed_3
Genes (597): AAAS ABCC4 ABCE1 ABCF2 ACACA ACAT2 ACLY ACSL3 ACSS2 ACTG1 ACVRL1 ADAMTS1 ADGRE1 ADIPOR1 ADM AGPAT4 AIMP2 AK4 AKAP12 ALCAM ANP32E ANXA2 ANXA4 ANXA5 AP3S1 APEX1 APRT AQP3 AREG ARL6IP1 ASF1B ATAD2 ATF3 ATG4A ATP2B4 ATP2C1 ATP5MC1 ATP6AP1 ATP6V0A1 BCAM BCAT1 BCL2 BDNF BGN BHLHE40 BNIP3L BRCA1 BRCA2 BTG2 BUB1 C1QBP CA2 CACNA1A CAD CAMK2B CAMKK2 CANX CAPG CAV1 CBX3 CCN2 CCNB2 CCND1 CCND3 CCNG2 CCT2 CCT4 CCT5 CCT6A CD207 CD36 CD70 CD82 CDA CDC20 CDC25B CDC45 CDK2 CDK4 CDKN1A CDKN3 CDR2 CELF2 CENPM CETN2 CHEK1 CHEK2 CHST2 CIRSR CIT CITED2 CKS2 CLNS1A CLU CNBP COL12A1 COL6A2 CORO1A COX5A CSE1L CSTF2 CSTF3 CTF1 CTH CTHRC1 CTPS1 CTSC CXCL1 CXCL3 CXCL8 CXCR4 CYB5B CYC1 CYP51A1 DAAM1 DBI DBP DCLRE1B DCTPP1 DDB1 DDB2 DDIT4 DDX18 DDX21 DDX39A DES DHCR24 DHCR7 DIAPH3 DLC1 DLG1 DMAC2L DMD DMTN DNMT1 DSCC1 DTNA DUSP1 DUT E2F8 EBI3 EBP EDN2 EEF1B2 EFHD1 EGF EGFR EIF1AX EIF3B EIF3D EIF4A1 EIF4A2 EIF4G2 ELK4 ELL2 ELOVL6 ENO1 EPB41 EPHA5 EPHB3 EPOR EPRS1 ERCC2 ETHE1 ETS1 EXOSC8 EXT1 EZH2 F3 FABP3 FADS1 FADS2 FAM120A FAS FASN FASTKD4 FBL FBLN1 FDFT1 FDPS FDXR FGFR3 FHL2 FKBP1B FLNA FOS FOXO3 FOXO4 FST FZD2 G3BP1 G6PD GAA GABARAPL2 GABBR1 GADD45B GALK1 GAPDH GCH1 GCNT1 GDNF GEM GINS1 GINS4 GJA1 GLDC GLO1 GNL3 GOT2 GPRC5C GPX3 GREM1 GRHPR GSDME GTF2H1 GTF2H3 GTF2H5 GYS1 H1-0 H2AZ1 HACL2 HAGH HBB HDAC2 HELLS HIF1A HK1 HMBS HMGA1 HMGB2 HMGB3 HMGCS1 HNRNPC HNRNPU HPRT1 HSD17B7 HSP90AB1 HSPE1 IARS1 IDI1 IGFBP1 IGFBP3 IGFBP4 IGSF3 IL17RA IL17RB IL18R1 IL1A IL1B IL1R2 IL2RB IL4R IL6 IL6ST ILF2 IMMT IMPDH2 ING3 INHBA INPP4B INSIG1 IPO7 IRAK2 IRS2 ITGA5 ITGA7 ITGB2 ITGB3 ITGB5 ITIH3 JAG1 JUN KARS1 KAT2B KCNMA1 KCNN1 KDM7A KEL KLF6 KPNA2 KPNB1 KRT8 LAMA1 LAMA2 LAMC1 LAMC2 LDHA LDLR LFNG LGALS3 LIF LIG1 LMO2 LOX LOXL1 LOXL2 LPL LRP10 LSM2 LSS LTA LYAR LYPD3 MAD2L1 MAP1B MAP2K3 MAPRE3 MCM2 MCM3 MCM4 MCM5 MCM6 MCM7 MEF2C MFAP5 MGLL MLH1 MMP1 MMS22L MRAS MRE11 MRPL40 MRPL9 MRPS18B MSR1 MT1E MT2A MTA1 MTHFD2L MVD MVK MXD1 MXD3 MYBL2 MYC MYL3 MYLK MYOZ1 NAMPT NAP1L1 NAV2 NBN NCAPD2 NCBP1 NCBP2 NDUFAB1 NEK7 NELFE NFIL3 NFKB1 NFKBIA NHP2 NIBAN1 NID2 NME1 NME4 NOLC1 NOP56 NPM1 NR1D2 NRP1 NSDHL NT5E NUDT21 NUP107 NUP205 ODC1 OLR1 OXTR P2RX7 PA2G4 PABPC1 PAICS PAN2 PC PCBP1 PCNA PCYT2 PDE4B PDGFB PDK3 PFKL PGK1 PGM3 PHB1 PHB2 PIM1 PKP1 PLCB4 PLSCR1 PMEPA1 PMP22 PMS2 PNRC1 POLA1 POLA2 POLD1 POLD2 POLD4 POLE POLE3 POLR2E POLR2H POLR2I POLR3C POLR3G PPA1 PPFIA4 PPP2R5B PRDX1 PRIM1 PRIM2 PRKCA PRKCE PRKDC PRPS2 PSAT1 PSEN2 PSMA1 PSMA3 PSMA4 PSMA6 PSMA7 PSMB2 PSMC3IP PSMC6 PSMD1 PSMD13 PSMD14 PSMG1 PSPH PTGER4 PTGES3 PTGIR PTP4A3 PTPRE PWP1 QDPR RAB4A RACK1 RAD1 RAD21 RAD23B RAD50 RAD51 RAD52 RALA RAN RAP1GAP RB1 RFC2 RFC3 RFC4 RFC5 RHOB RNASEH2A RNMT RPA1 RPA2 RPA3 RPL14 RPL18 RPL22 RPL34 RPL6 RPLP0 RPS10 RPS2 RPS3 RPS5 RPS6 RRM1 RRM2 RSL1D1 RUVBL2 S100A11 S100A4 SAC3D1 SAT1 SCARB1 SCD SCHIP1 SERPINB2 SERPINE1 SET SF3A3 SF3B3 SH2B1 SHMT1 SLBP SLC16A7 SLC1A4 SLC25A1 SLC25A3 SLC26A2 SLC2A1 SLC31A2 SLC38A2 SLC4A4 SLC67A1 SLC6A8 SLC7A5 SMAD5 SMARCC1 SMC1A SMOX SMS SNAI2 SNCB SNRPA SNRPD2 SNRPG SOCS3 SOD3 SORBS1 SORD SPARC SPDEF SPTB SQLE SRD5A1 SRI SRM SRPK1 SRPX SRSF3 SSBP1 SSRP1 STAG1 STARD7 STAT3 STBD1 STC2 STK39 STMN1 SURF1 SVIL SYNCRIP SYNJ1 SYNJ2 SYNPO TACC3 TAF12 TAGLN TCEA1 TCF19 TCP1 TENT5C TFDP1 TFPI2 TFRC TGFBI TGFBR3 THBS1 TIMELESS TIPARP TIPIN TK1 TMCC2 TMEM97 TMEM9B TNF TNFAIP8 TNFRSF12A TNFRSF9 TNFSF9 TOP2A TRA2B TRIP13 TSC22D1 TUBB TUBG1 TYMS UAP1 UBA2 UBE2J1 UCHL5 UNG USP1 VAV2 VDAC1 VDAC3 VIM VIPR1 VPS28 XBP1 XPC XPO1 XRCC5 XRCC6 YPEL5 YWHAE YWHAQ ZBTB10 ZNF112 ZW10 ZWINT
